Paper: PMC9152215
Source: Rummagene, which extracts columns of genes from supplementary tables. Genes are given as human symbols even where the study used another organism, and not in the table's order.

Column: DataSheet1.xlsx-supplementary_table_2-EMT-related_targets_after_removing_the_duplicate_values
Caption: Click here for additional data file
Genes (952): CHD5, CXCL12, CENPW, AKIRIN2, BCL2L14, APEX1, ADAM12, ACTG1, ALDOB, DIXDC1, DDX17, AKR1C2, CTDSP2, BLM, CALB1, CCR7, CD24, ABCF1, DNMT1, ATXN2L, COPS5, CRYAA, CAV1, CACNA1G, CD274, C5AR1, C2CD4C, DAPK1, DNAJC6, DNAJB11, BBC3, CCNB2, DLX2, CASP8, CXCL8, ATP5F1C, AHNAK, CSNK2B, CCN1, BMI1, AGBL2, ATXN1, ANXA5, ADAM9, CEP295NL, ALOX5, CDK5R2, CCL17, ATM, DLC1, CYP19A1, BBX, CDKN1A, CDH12, BIN1, CAP1, BCLAF1, CDK11B, CXXC5, CBR1, CBLB, DGKZ, CDH3, CTSA, DPEP3, CSK, COL5A2, CLUH, CCL21, C4BPA, CCNG2, A1BG, CBS, ANXA3, ATG3, CIRSR, CPB2, CXCL9, BNC1, DDX11, CDH2, CERS6, BHLHE41, ARID3B, AK4, AGO1, DACH1, COL1A1, ACE2, CDK2AP1, CTSD, CUL4B, ARPC2, AGK, ATP1A1, DHPS, DECR1, BRD7, BTG3, CREBBP, ABCC5, CHKA, CCND1, CHPF, BMPR1A, CRISPLD2, CCT4, CDK7, CTNNA2, ASPN, DDAH1, BATF2, CLDN5, ANKRD1, CHD3, CRB2, ADAMTS15, ARNT, DNAH10, CDK14, ACTL6A, AIM2, CAV3, ATR, APLNR, ADIPOQ, ADAM28, BMP5, CCL20, COPS3, CXCL11, CCN4, ATP5IF1, BAX, CRP, AGTR1, CTSK, CDH13, CCNG1, CLDN7, CCL3, BDNF, BCL6, DLK1, AQP3, CDC20, CHAF1B, BECN1, ACAN, CSNK1A1, CCND2, ATL1, AICDA, DAPK2, ANPEP, CORO1C, ATF5, CLDN4, DBN1, DCAF7, DORIP1, DKK1, CDK9, CAMSAP3, CGAS, AFDN, AJAP1, CCND3, APBB1, CELF1, DIDO1, CRKL, CRK, APLF, CSNK1E, CNKSR1, APOA4, CDC42, CUBN, CDK5, CTH, CSE1L, CYP3A5, ART1, CCT8, BIRC7, BTG2, BACH2, CALB2, DOT1L, ARHGDIA, CPSF6, CA2, DGKG, BMP6, ATP6V0C, ANGPT1, ADAMTS9, CREB1, ARL2, CD151, CAVIN1, CHMP3, ARHGAP15, CDKL2, CLEC17A, CCR1, CDC6, CPEB4, BMPR2, ATP1A3, CKB, DIRAS3, BEST1, CAPRIN1, CASR, COPA, CDCA3, BRMS1, BLACAT1, CNOT4, ANKRD11, ATG4A, ASB3, BTRC, COL13A1, BRCA2, AQP5, CA9, DCBLD2, CD4, CCN2, AKTIP, CMTM3, CEBPA, CFB, CMA1, APOL3, DDX3X, CSPP1, CTSV, ARHGEF2, CDH9, BPTF, CLDN14, CAPN2, AIFM1, DCDC2, AKAP12, AFF2, BTF3, AURKA, BRCC3, ACAP2, CEACAM3, CMKLR2, CUL7, CLEC3B, DSP, CLEC1B, ACTC1, APOE, CMKLR1, CGN, CT83, CALM1, BAP1, BCO1, CASP3, DDA1, COPB2, CAPNS1, CD82, CBLL1, DNMT3A, ALDH1A1, CLCA4, BMAL1, BAALC, DPP9, ARHGAP35, CUL3, CD8B, AIF1, AEBP1, C10orf143, AMOT, AKR1B10, BCAT1, CD44, BAG3, CLK2, ANXA1, DKK3, CXCL5, ARL1, CUL4A, CEP131, DMP1, CARD10, ADAM33, CHSY1, CENPU, CTTN, ANXA11, C1D, DLGAP1, CRIP1, ANGPTL2, CDC42BPA, ADAM17, BGLAP, ADAMTS6, COX7A1, AGO2, CTDSP1, CDK4, CX3CL1, COMP, CHRNA7, CNTN1, ANGPTL1, AKAP8, CUEDC1, CCNB1, CDK2, BRIX1, DCTPP1, CADPS, CTAG1B, CST1, DDB2, ALKBH2, APC2, DLX3, ADRB3, ARAP1, AZGP1, BARD1, POPDC1, CPEB3, CALML5, CHD1L, CLDN2, ARHGAP1, DNMT3B, DOCK10, ASPM, DPY30, APP, CC2D1B, CLU, COX5A, CLIP1, CCL8, ALPP, COPRS, BMP1, AQP2, ASIC3, ATRX, CTNND1, B3GNT3, ACTA1, CLDN11, CDKN3, CTNNB1, ADGRE5, AGTR2, CAPZA1, CUX1, AP1G2, BUB3, DNAJB8, BCAR1, CXCR6, AKT2, CPSF7, CDCP1, BACH1, ARHGAP26, ADAM8, DNAJA3, CLCN5, CCR4, CDK11A, AJUBA, AGFG1, ACSL4, ATXN3, CISD2, AQP8, CDH1, CYLD, DEPTOR, CTDSPL, CCN5, AGT, DSTN, ADGRG1, BCL2, CCL22, BAMBI, CSRP2, DPYSL3, ALAD, BANP, DHX15, BAD, CD248, C1orf116, DUSP4, CDK6, ATP5F1B, DCAF4L2, CHST11, CDH22, C1QTNF6, CCR5, CTSB, CYB5R1, CSNK2A1, COL4A1, CAPRIN2, ADAM10, CXCL1, CDK12, CCNA2, AKAP10, CDC5L, CLDND1, CEBPB, BTAF1, ARHGAP4, DLL3, DRD2, BCL9L, DISP1, ARID1A, ARTN, COPB1, CMTM1, ATF2, C3, CCT3, CHRM2, CS, DDX6, ADM, CCBE1, COL26A1, CLDN17, CHGA, DSC3, CRABP2, DEDD, AGRN, AHSA1, CTSZ, CCT5, CNTROB, BRD4, DNAJB6, CPXM2, CSNK2A2, CLOCK, ARHGEF11, AKAP13, BAZ1B, ALDH7A1, AGR2, AMFR, DHRS2, ABHD5, COL6A3, BIRC5, COL7A1, ADORA3, DNAJA1, ATP5F1A, CIZ1, CPQ, CTNNBIP1, CYP24A1, CDC27, ATF4, AHDC1, DNTT, CTPS1, DSC2, BPHL, BCL2L11, CADM1, APBB3, DMXL2, ARF4, ARF6, CCL4, CLDN23, CHD8, CHERP, CTCFL, ACTL8, CNN2, ALX1, CDC16, DAB2, CD36, BFSP2, CAND1, ACVR1B, ACTB, CDH16, AHR, CFAP251, CDKN2B, CADM2, CFTR, CTNNAL1, DLL1, AP2B1, AKT1, ARL4C, CCDC66, ABCC1, DARS1, CTNND2, CXCR3, AKR1C3, DLG5, CCDC43, DSG2, BRAF, CXCR2, CDH11, ASCC2, CD34, AFAP1, ACP3, CACNA2D3, BHLHE40, DHCR7, ALDH3A1, BMP7, CT45A1, ARHGEF12, DISP2, ADRB2, CNPY2, CHD2, ATG10, CRMP1, AMOTL1, ATP5PO, CTBP2, ATF1, CARMIL2, CA12, AKNA, DKK2, CD58, B4GALNT1, AIP, DACT2, CCDC88C, CLPTM1, ATAD3A, BCORL1, COPG2, AHSG, AKR1B1, AMOTL2, CHEK2, CEP192, CENPF, BRF2, ARL2BP, ANLN, C4A, CD14, CCAR2, DAP3, CEP164, BAG2, AR, AURKB, DLL4, AMH, BPIFB1, ATP2A2, CD163, CSF1, CPA6, ADCYAP1, CCNE2, DIAPH1, DSPP, AHNAK2, CENPI, DLX4, ATP5MK, DPP4, AXL, DDX20, ASIC1, ALOX12, ARHGAP5, ACTN4, ARHGAP21, BCL11A, CAMK1D, ADAM15, AP2A2, CCNDBP1, CD74, BRD2, BACE2, ABCF2, COL12A1, BUB1, BMP4, ACOT12, ANKS1B, CCL25, ANG, CEBPD, DCX, CD9, ANTXR2, CIP2A, DUOX2, CXCL16, BRMS1L, CCR6, CDK5RAP3, BFSP1, CEACAM5, C1GALT1, ARHGAP45, CXXC4, AKAP9, CHEK1, ABI1, COPS7B, CAMK2G, CYP7B1, CD68, CYP27B1, DDR2, CDX1, CLASP2, CCL2, APOB, APOA1, DDX21, CAV2, CD63, DPEP1, CTSE, ACACA, CHUK, DICER1, CFL1, BCL3, CEP170, DBX2, CCNE1, CDH5, DNAJB4, BRD3, BCL2L1, DDX5, DDX39A, ARMC2, CCN6, DLG4, ATG7, DUSP11, DERL1, ACTN1, CBFA2T3, ARRDC1, AXIN2, DIP2C, CENPE, CLGN, BOP1, ADGRL2, CST2, CCT6A, CCR9, ATAD3B, CAD, ABCC3, AFP, BTBD7, CCL19, CERS2, AFG3L2, AQP9, CDKN1C, CTSL, CBL, CD109, ADAMTSL1, ABCC4, ALPL, ABCB5, DAG1, CALCR, CP, DPYD, DNAJC10, COPS4, COL17A1, AKT3, ATP2B4, CLDN6, CEACAM7, CCL5, CCDC93, DHFR, CD276, ACKR3, ARRB1, DAB2IP, ACVRL1, ATF3, CSRP1, CLDN3, BHLHA15, CRYAB, ACTBL2, APBA3, ANO1, CUL5, ARPP19, CDC73, CTNNA1, ALKBH5, CAPG, ADIPOR1, ABCD3, ALDOA, ANGPT2, DAXX, CHD4, ALK, CHRDL1, COPS6, BMP2, DMKN, ARHGDIB, CBX7, CPEB2, DDB1, CCR8, CLNS1A, AKAP4, CXCR5, CCN3, DCUN1D1, LRTM3, CTHRC1, POU2AF3, ADAM23, DLX5, CTDSPL2, C1GALT1C1, ALX4, BSG, CSF1R, BLOC1S1, ARHGAP25, CLCA2, CTNNA3, CBLN4, ANXA10, ALDH2, CCT7, DOCK4, C1QBP, ADAMTS18, CXCR1, ACTA2, CMTM8, DDX19A, CNP, DNM1L, ASCL2, CMTM6, AIMP1, ATXN10, BRAP, ADAR, CBX8, AFF1, CEMIP, B2M, ALB, ALG13, CAPN9, CEACAM1, ABCB1, DCLK1, ATAD2, CSN2, BIRC2, CSPG4, CDK8, ARHGAP12, AGER, ARG1, COPS7A, AKR1C1, CEACAM6, BDH2, CCL11, ACLY, CKAP2L, CMAS, CCDC88A, CA3, BCAR3, CXCR4, CAVIN2, DOCK1, ARHGEF10L, COL1A2, CDX2, CAB39, BCL2L2, BMX, DUSP5, CARMIL3, CD81, CPEB1, CCDC7, ATP2C2, CTCF, ADGRF5, CXCL10, CDKN2A, CEP162, AP3B2, ARMC8, AP1G1, ABCG2, CERK, CCR2, APOBEC3A, CSF2, BCAS2, CDH6, CXADR, CLIC4, A2M, ASH2L, CDKN1B, DHX9, DSC1, CUL2, CNOT6L, AREG, CHRNA5, CST5, CYP1B1, DEK, BIRC6, COPS2, DHX30, AMELX, CTBP1, DEPDC1, AUTS2, COL6A1, ADGRF1, ADA, DES, ANXA4, CITED2, AXIN1, BTG1, DCN, CCT2, BOK, ANGPTL4, ACTG2, CX3CR1, CBX4, CDC25A, CIRBP, ARHGAP31, ASCL1, CALR, ACVR1, DDR1, ARID2, BAZ2A, ANTXR1, DPPA4, ALDH16A1, ABL1, CXCL13, CEP55, ARF1, BCKDK, ABCA1, ASAP1, CAST, ALCAM, BCL9, CCL18, CDK3, COPS8, CEP70, CRLF1, ACSS2, AMBN, ACP1, COL4A2, CROCC, CCNH, CD47, CLDN10, CXCL14, CD8A, CUL1, AFF4, DND1, CHI3L1, CDK10, ARRDC3, CRIM1, ASPH, CGB3, AKIP1, CDK1, APC, CHST15, ABCA2, DCD, AFAP1L2, CLTCL1, ANXA2, CLNK, CLDN1, CENPL, BRCA1, CYP4Z1, CLCA1, BIRC3

Column: DataSheet1.xlsx-supplementary_table_2-Unnamed_1
Caption: Click here for additional data file
Genes (946): KRT3, GPR39, IL17F, ITGAX, HSP90AB1, KRT10, IL33, HGF, ITGB7, GIT2, IRF2BP2, FOXF2, FMN1, KDM6A, HOXC8, ICE2, HAND1, GPR32, HOXA11, EPS8, GPR75, FOXL1, GATA1, IRS2, HDAC9, FGFR1, EZR, EPS8L2, INTS4, KHDRBS1, IFIT1, FOXC2, IL12A, KMT2C, JAG2, HSPA8, H3-4, IFNGR2, HSD17B10, SACK1B, EMP1, IL4, EGLN1, EIF3F, KHSRP, EPHA1, FGFBP1, FBXO2, KIT, GREM1, IMPDH2, IPO4, SACK1A, FH, EPN3, HMGB2, HNRNPA1, GRAP, GPR19, FARSA, HAS3, JUP, ESRRA, KCNMA1, EREG, IL6R, HDAC8, DVL1, ENO2, ERG, IKBKB, FZD4, HSPH1, FAM3B, KAT2B, EPHA2, JDP2, E2F8, GKN2, TSLIG3A, EXOC8, FGF18, KLK10, GDF15, EPB41L1, ETV7, HHIP, FBXL14, HTR1B, H4C5, IL7, KAT5, GAS6, FZD7, FOXG1, FUS, INHBA, GPX2, ITGAE, GSK3A, EIF3C, HMGB1, KLF2, EPCAM, HSD17B12, EYA4, KCNH1, IQGAP2, FDPS, ELMO2, HK3, E2F7, ITGA1, IL23A, GCNT2, IL1RN, HYAL2, IRX5, EPHB6, GINS2, FOS, EIF2AK3, GAL, ELK1, FASN, KRT18, GOLPH3, FSIP1, ITFG1, ERGIC3, HSP90AA1, ERVW-1, ITPKA, KARS1, H2AX, FKBP1A, FZD10, HOXA7, KMT2A, GRN, EFNB1, KDM6B, HBP1, F2, JUNB, EGR1, ESM1, HLA-A, ELOC, FREM2, HCK, GATA4, GLS, EFNB2, H4C14, FZD9, HTRA3, FKBP5, IPO9, F2R, EXOSC4, GC, HES1, FZD6, FMR1, IL17RD, EGLN3, KIF20A, GLIS1, FLNB, IL27, EPB41L4B, ENAH, F3, IFNB1, FNDC5, FOSL1, ERO1A, GTF2IRD1, KRT1, KIR2DS4, FCN2, EHD2, H2AC18, FGL2, EFEMP2, GSK3B, HECTD2, FGF14, FOXO1, HNRNPL, EPAS1, KDM5B, FANCI, ERAS, EDNRA, EPHA7, HDAC6, IPO11, FERMT1, FBXO45, IL15RA, KIF20B, EEF1B2, SACK1H, KRT17, FOXA2, FLI1, GCN1, EDA, ERBIN, EPDR1, EIF2AK4, FBXW7, FNDC1, EGFR, IQCF2, FILIP1L, ECT2, FOSL2, HYAL1, KLK4, FANCD2, EDN3, H4C15, EPRS1, HNRNPA3, ESR2, ETFA, IFIT5, HOXB8, GTF2I, ERCC2, KDM2B, FGFRL1, FN1, EPB41L3, GEMIN4, H2BC3, FXR1, GPC3, EDIL3, KISS1, DVL3, ID1, KRT6B, GLRX3, HOXA3, ERRFI1, ICMT, IFNG, IGFBP6, HNF1A, FSCN2, JAG1, HDAC3, FGF8, ITGAV, JOSD1, HOXB3, IRX4, SACK1D, ESR1, KLRC1, GRIN2B, KRT7, KDM4A, H4C9, GRIA3, GPRC5A, ERCC1, GAB1, IRF8, EDN2, KLK12, GALNT3, EXOC1, FFAR4, HACE1, HOXA13, KDM5D, HHEX, EFS, FBXO16, FGF7, FUCA1, FZD2, IL33R, FMNL2, IVL, HOXB2, FBXO32, KDM8, IGF2BP1, KLK7, EDN1, KIF23, GUCY2C, FCGBP, GNA12, KITLG, FOXL2, KLK14, KIF18B, HOXA9, FSIP2, GREB1, FERMT3, FOXA1, FST, HJURP, IL11, ITLN1, KIF5B, HOXA6, IGF2BP3, EXOC4, GATAD2B, HNRNPAB, ENG, HTR1D, ITGB5, KLF10, KIF2C, FBXL5, HAPLN4, FAF1, HAO2, GSN, KRT19, GALC, GPNMB, GFER, FCGR2A, H3C1, IARS1, FBN1, H4C8, E2F3, HAPLN1, GRHL3, IL25, KRT20, ERBB4, H2BC21, GAP43, FBLN1, KIF2A, EPHA4, GLUD1, FOLH1, EIF4G1, EIF3G, ID3, HSPG2, FBN2, EHD1, GBP1, INPP4B, HDGF, ING2, IL11RA, FOXP2, HDAC1, IKZF3, ETV6, IFITM3, FGL1, F11R, FGA, KLF4, KISS1R, ITGBL1, ESRP1, KIFC1, FRK, HOXB9, IQCN, HIVEP1, EGR2, FBXO22, GPR85, GNL3, H2AC20, HCLS1, FOXN3, HOXA4, ECPAS, FER, GNAS, EN2, KIF3A, HSPA5, GPS1, HLX, HGFAC, EIF6, ESF1, FUT3, IGFBP4, EIF3I, KCNQ1, EIF4E, HPRT1, IL18, FBXW11, IGF1R, IFITM2, H1-2, KRT13, FOXO3, ITGB1, FGF2, FOXS1, HIPK2, EYA2, FLNA, GPER1, KCTD5, EEF1A2, FTL, ING4, FPR2, HS6ST2, H1-3, FBXO31, ESPL1, HTATIP2, HPSE2, EVA1A, IL13, KRT14, FLOT2, ITGB4, HOXA10, GRK2, FBXO11, ESRRB, KLF3, GLIPR1, GFI1, EFNA2, KDM3A, HNRNPK, ENPP2, FHL2, HOXA5, KCTD12, HDAC2, HAS1, HIPK3, F2RL1, GLS2, EHF, GMFG, FAM120A, EGF, EBF3, GRINA, FSTL1, EFEMP1, FOXM1, ELSPBP1, HOXD10, HMGA1, GOLM1, FUBP1, HOXD8, GMNN, HS3ST3B1, ITGB6, KIFAP3, KLHL20, HCFC1R1, EPPK1, IKBKE, EDAR, HMOX1, GTSE1, IBSP, ILK, GMPS, HMGA2, IKBKG, HIC1, EID2, GALNT6, IL6ST, FOXK1, KPNA7, FBP1, FBLN5, KIF3B, GPC6, HAVCR2, GABRA3, FRAT1, EML4, EBNA1BP2, EDARADD, ITGA4, GPBAR1, EXOC5, IDH1, IL15, JAKMIP2, HOXD9, ITGAM, DYRK2, KPNB1, FERMT2, HEY1, H4C1, GLO1, HFE, IRAK2, GSTP1, EIF3E, IDO1, ETS2, IVNS1ABP, KRT39, FYN, IL1A, KAT8, HNF1B, JAK1, EZH2, GART, JMJD6, FHIT, GDF10, JUND, INPPL1, IDH2, FREM1, KL, H4C6, FOXO4, EPHB3, HRH4, H4C12, GUCD1, EEF1A1, HNRNPR, EIF3L, KPNA5, FOXD3, FTH1, GOLGA2, ITIH1, HK1, GNA13, HNRNPC, HOOK1, H2AZ1, HDAC4, FLG, GYPA, HSPA6, INHBB, GFRA2, HECTD1, ECM1, EMP3, ITGAL, GLRX, EIF3M, IL13RA2, JADE2, IL37, GSTO1, FOXR2, EDA2R, EMX2, G3BP2, HBEGF, GAPDH, FPR1, HSPA4, HMG20A, GJB6, IGFBP1, ITPRIP, ISL1, EMILIN3, GARS1, KLF7, KPNA4, EPHA3, KDM1A, KDM5A, EP300, HEYL, EGFL6, IQGAP1, FBLN2, ELN, FUT8, IL2RG, ETV4, GSPT1, EDNRB, H2AC4, GDF5, KRT5, JPH4, KMT5C, ECI2, IRF1, FLG2, FGFR2, GATA6, HNRNPD, FLT1, GLIPR2, KLF6, EFTUD2, HOXA2, FAT4, GCNT3, GPI, IGF2, KLF11, IGF1, IRF2, IFIT2, H4C3, GADD45GIP1, KLC1, KCNH2, ILF2, ITGA5, FBXL18, KLB, KIDINS220, HOXB4, KLRB1, KRT6C, GLI3, ITGB2, KLF8, IL34, GDE1, FGFR3, IRS1, GADD45A, EWSR1, IGFBP7, HIP1, EGFL7, FAM3C, HPGD, GEMIN2, KLF5, HAX1, HELLS, ELF1, KIF11, H4C4, ERH, EFHD2, ERN1, FGF19, KCNJ2, IFI27, HTRA1, ELF3, ISG15, FRMD5, FEZF1, FGF10, INSIG2, HSF1, KPNA2, HUNK, HSPB2, GJB1, ETS1, ILF3, ENO1, HOXA1, ITGA6, DVL2, HNF4A, FASLG, GDF2, EMP2, FAT1, FURIN, IGFBP5, ERLIN2, FAM107A, HMGCS2, HIF1A, KIF3C, HOXB5, ARB2A, FOXC1, ITCH, KDR, IGFBP3, IFITM1, FRAS1, JUN, FGF4, FOXJ2, GRHL1, HDAC7, GATD3, KDM5C, ESRP2, EEFSEC, GHR, G6PD, HPX, GRIA2, EIF4B, HSPD1, KRABD4, F2RL3, KRT4, ITGA2, HACD3, FOXP1, ETV1, FBXL7, E2F5, KRT16, GZMB, IQSEC1, KLK2, FAM13A, JPT2, KRT6A, GRWD1, KRT23, HINT2, GPX4, IHH, GPX8, ENKUR, GFAP, HOXC6, FABP12, EIF4A1, FRMD6, EYA1, GJA1, KIF4A, ELL3, FLOT1, HNRNPH1, KDM4B, HUWE1, HSPB1, HERC2, KAT2A, GNB4, IL17A, EXOSC9, IL13RA1, HNRNPA2B1, ID2, GPC5, IL22, FOXP3, EI24, GRHL2, FAS, GSTM3, JAK2, IMMT, HNRNPU, FUCA2, FMNL1, ITPR1, FBL, HSPA14, FABP4, KLK3, KCNN4, IPO8, EBI3, GDNF, HSPA1L, H4C11, EFL1, ELAVL1, FOXO6, ERP29, HAS2, HAT1, IGSF10, FOXE1, IPO7, JMJD8, GKN1, ECH1, FOXQ1, EPHB2, IL10, GIT1, GPX1, FZD8, FUT1, IRS4, ERBB3, HNRNPF, EMID1, DYNC1H1, HRAS, HERC3, HMGCL, ITGB3, GLI2, KEAP1, HEY2, ING5, GINS4, GLI1, EHMT2, FSHR, GPLD1, FZD1, FSBP, GJB2, GGPS1, IGFBP2, H4C2, KRAS, G3BP1, HMGB3, ERBB2, HADHA, IFIT3, INPP5D, EPHA8, HPR, DUSP6, HDAC5, GDF9, FGFR4, GGCT, JAK3, IL1B, HOXB13, JOSD2, F2RL2, EPS15, EMX1, HRNR, HMGN5, H3-5, FGD4, FHOD1, IPO5, FANK1, H4C13, HEG1, FGF1, GATA3, E2F1, KLK6, FSCN1, KDM2A, ETV5, IGF2BP2, FAAP100, HSPA9, ELK3, HSP90B1, EEF2K, HOXB7, HK2, HDLBP, EPSTI1, HES6, FUT4, FABP5, ITGB8, GDF3, GFPT2, HOXC4, EPB41L5, EMB, FEN1, ITGA7, KAT7, KCNN3, EEF1E1, GPC1, ENAM, GRIP1, JARID2, IRAK1, GPHA2, ELF5, EXOC7, GFRA1, JADE3, KLF17, ICAM1, IL6, KMT2D, HPSE, HADHB, FOXK2, FAP, ITK, KDM4C, IL32, IQGAP3, GAB2, EIF5A, EIF5A2, FAM13B, FGF9, FNBP1, EED, GAR1, FXYD5, HTN1, HP, GRIK3, GSC, ITGA9, EEF1D, EIF4A3, HSPA1A, GFPT1, FNDC3B, KLRK1, KMT5A, GH1, EEF2, INSR, GSPT2, EIF2S1, ITGA3, GALNT4, HNRNPM, FOXF1, HMMR, KDM7A, EPO

Column: DataSheet1.xlsx-supplementary_table_2-Unnamed_3
Caption: Click here for additional data file
Genes (965): NREP, SCGB2A2, PTGER4, SH3PXD2B, PRR11, PTK2, NUP93, PDCD1, OTUD7B, QPCT, OTUD1, SDAD1, RGS2, RPS14, PADI4, NUB1, PDGFA, ONECUT1, RPS15A, ROBO3, PSMC1, PRDM16, PKMYT1, NR1I2, PLOD3, S100A7, NODAL, PHKB, ROS1, PBX3, PTPN11, PAWR, PDCD5, PRNP, PDCD6IP, PRKAA2, RIPK2, NPEPPS, NKX6-1, RPS9, PPP3CB, POLR2C, PPM1A, RRM2, PABPN1, SHC2, NTF4, SLC25A3, PPP2R2A, PCDHGA9, PLA2G4A, PFN2, SDCBP, SIAH1, PIK3R3, PARD3, ORAI1, PPP2CA, PDLIM1, PKD2, SLCO1B3, POLDIP2, NKX2-5, PRPF31, NR2C2, NOTCH3, SELENBP1, SCN10A, RTN4RL1, PIAS1, PTBP1, SIN3A, PLEKHG5, PELP1, RASSF1, RAB3IP, NKX2-8, PDE4A, RAMP2, OLFM4, PPP1R10, PARP2, PORCN, SAMHD1, OS9, PALLD, SEMA4A, NOVA2, SKA2, REL, PAPPA2, SHOX2, PXN, NUP205, SCUBE2, NOX4, PEX13, SCIN, PMS2, SH2B1, PTX3, S1PR2, PTN, PEA15, NTRK1, SERPINB4, PEG10, PLTP, OVOL1, PRRX2, RND3, RPS27A, RIT1, PRKAR2A, PRKD1, RPS5, RAE1, RALB, OSBPL1A, POLR2B, NUDT2, PLAGL2, NOTCH1, PTGES, PPIL2, PRPF8, RPA2, ODR4, OTX2, ROMO1, RASA1, NISCH, RIPOR2, PRPSAP2, SERPINE2, RNF111, REN, PTGER2, PDGFRA, PRLR, PITX2, SLFN11, RUNX2, SAPCD2, SIRT1, RUVBL2, PRAME, RARRES1, PPARG, PIR, RFLNA, PTCD3, SEC62, NSD3, PDGFB, PLG, RACK1, RO60, PEBP4, RNPEP, RHOA, RCHY1, SF3B3, S100A4, RPL15, PRDX1, SENP3, RAD9A, RCAN1, PDE4D, RUNX3, PCDHGA10, NRF1, RPS10, RFC3, RPS4X, PPM1H, RAP1A, PRKCZ, PKD1, POMT2, PITPNM1, PABPC4, RECQL5, PGK1, NRG1, SLC25A11, NFKBIA, PRKCQ, S1PR1, PHB2, NID1, S100A11, RASGRP3, PTPRZ1, RGS5, PIAS3, RANBP2, SIVA1, PSMC4, PVR, RBM47, PLK4, RBM10, PIN1, SETD7, RAD18, SERPINA3, RPN2, PSMD3, SCNN1B, SAA1, PRR14, RIOK2, RNFT2, RECQL, RCOR1, RMI1, PAGE2, PDHA1, RTKN, NTN1, PTGS1, RPLP2, PRP4K, NR1H4, RAF1, PDX1, PDPN, PFDN1, PER2, P4HB, PTHLH, PKNOX2, SDHAF2, PRMT5, RPL13A, NUMBL, RBBP6, S100A16, OLA1, NUPR1, RPL8, PRUNE1, RNASE7, RNF38, SHCBP1, PAX6, NSF, NLRX1, SERPINB3, S100A6, RAB17, RPS7, PAK6, SCARA5, PSMD14, RPL27, PRAG1, PTPRB, S100A14, OSR2, PPP1R13B, NR4A3, RBM12B, SERPINA1, PTH2, PCDH7, NOP2, PTTG2, RGCC, SDHB, NRP1, RPL9, RPS2, PRMT2, RNF2, RPS3A, SAT1, S100B, PTH, PIM1, PAX8, PTPA, PAN2, RPL31, NME1, SFRP5, RPS6KB2, RUVBL1, NKD2, NUP62, PSMD5, NR5A1, SLIT2, RTN4, RAB8B, RNF43, PARG, SDC1, NR4A1, PGR, PRDX2, PPARD, RAD51AP1, RPSA, RHBDF1, SERPINB2, RASAL2, RPL10, RABL6, SIRT2, RAB11FIP2, ROCK2, PRPF6, RPL24, PUM1, RGS16, SLC25A13, RPS3, RDX, NTN4, SLC16A1, PIMREG, OVOL2, PPIA, SHROOM3, RELB, PLAU, RBBP8, PICALM, PHF19, PELI1, RELN, RAPGEF6, PPARGC1A, NT5E, RPL6, PDIA6, RARB, RASSF4, NMB, PSMC5, SCYL2, OSM, PCP4, SIK3, SASH1, NUS1, PTTG1, PHF21A, RAB43, RNF8, RNF114, SAV1, PDCD1LG2, PROK2, PCDH10, NR1D2, ROR2, SLC7A14, RNF138, PEBP1, PRKCI, RAC1, S100A2, SCN5A, PRPF19, NFYC, PAK4, PODXL2, NLRP1, P4HA1, SLC4A1, SLCO4C1, PTPRC, RASSF6, SERPINC1, PARD6A, NOS3, PIK3CD, PHLPP1, PMEPA1, RPL13, PELO, RHOB, SERBP1, RSPO3, SGPP1, PARP3, PTAFR, RCN2, SLC16A4, NR3C2, OBSCN, PCBP1, RCC2, SLIT3, PCGF2, OMA1, PUF60, PPM1D, PADI2, RBX1, PRSS3, RPP25, PSMD10, PA2G4, POTEE, PDCD4, RAD17, PLCG1, PITX1, ROR1, PKN2, POSTN, NHERF1, PAX1, PSD4, PLAT, NSD2, RICTOR, PSAP, PBLD, NR5A2, RAB10, NOG, OTUB2, SALL1, SLFN5, PEAK1, PTP4A2, NTF3, REST, SIRT6, REPIN1, PDLIM5, PDZD2, SCRT1, PDCD2, PSMA3, PKD1L2, OAS2, RHOU, NOTCH2, RNF20, PADI1, PDGFRB, SFRP2, PROM1, POU2F1, PLEK2, RPS11, OR10G2, SIPA1L3, PRKAR2B, RPL29, RPS6KA6, PHF8, SEMA5A, SHKBP1, RHOG, RPA1, PCBP2, SLC25A5, RETREG1, ROCK1, RAB5A, RAP1B, RER1, PKM, PDLIM2, PLEC, SLC39A8, RAB27B, S100A1, PLAC8, PTH1R, SFTPB, SIRT7, SGK2, RGS3, RFX1, PRRX1, RNF6, PRMT7, PROX1, PPP1R13L, PPP2R2D, PLAAT4, PTP4A1, OGT, PAICS, PRKCD, PTGS2, SLC7A8, QKI, RORC, PSMA4, RANBP9, PARP10, RBM5, SKP1, PTPN13, PCDH9, SLC39A6, PIAS2, PURA, SHMT2, RYR3, PSMC2, S100P, RPL17, OGDHL, RPL30, PROP1, NOD2, PRPF4, POU1F1, RB1CC1, NOS2, RHOC, PTBP3, OGA, RAB35, RPL4, SLC39A4, NRCAM, PRSS50, SHISA3, SET, RPL7A, PRKDC, NTRK3, SFRP4, NTS, SFTPC, NUSAP1, RET, RPL14, RCE1, SLC2A3, PPP6C, RNF187, PRSS1, SIK1, PAX9, RPL21, PTPN14, SLC22A2, OPN3, SEPTIN12, PAPPA, SFN, RNF125, SETDB1, RBMX, PAPSS2, PLK1, PXDN, OTUB1, RELA, NOB1, POLR1H, PSCA, RBBP7, RYBP, PCDH8, RBPJ, PML, SERPINF1, RECK, RPL12, NR1H2, PLAGL1, PAFAH1B2, QPCTL, SEPTIN9, SLC34A2, P2RX4, PAK5, PTK6, SEMA4D, NOVA1, NR3C1, NFYA, PSPC1, NKAP, SLC12A6, NR1H3, SATB1, PIK3R1, RAB31, SERPINB5, PLAC1, PYCR1, RREB1, PDGFD, SENP7, PLD3, SLC25A4, PIGR, SGMS1, PPL, RPS18, POMGNT1, RPLP0, SLC25A10, NFATC2, PTK2B, PRKD2, RAD51, NMU, PRKCE, PDHB, SKP2, SERPING1, SLC25A24, SLAMF6, RPL34, RAB1B, PIK3CB, SCNN1D, POU4F1, RAPGEF3, NUDT6, PHF14, PARP12, OR51E2, PCSK1, RAB1A, NUMB, PGAM1, RAB11A, PYGB, RIOK1, RPL18A, RAB13, RPL11, PTPRA, PCNA, PBXIP1, RETNLB, SGTB, SEMA7A, PAK1, PRKCA, PGF, POU3F3, RSPO2, SIRT3, NPHS1, OIP5, NRTN, PPP2CB, SCAI, SLC7A6, RPL23A, RDH5, PARVA, PIK3C3, PIK3CG, PDK1, SIM2, RAB34, PIK3CA, RARRES2, RAB14, REG3A, RTCB, PSMD4, NPPA, PSMB8, PPP4R1, PRDX4, RHOD, NKX3-2, RNH1, SF3B1, RBBP5, SKIL, SECISBP2L, RBM8A, REC8, PPP1CA, PARK7, PRPS1, OCLN, RYR2, SLC9A1, PTCH1, OPCML, PPM1B, PODXL, RHOV, NFIC, SCUBE3, SLC38A3, PTRH2, NGFR, SERHL2, ORAI2, SLC27A4, PRKN, PBX1, RPS16, RGMA, PTPN1, RAP1GAP, NOM1, RPL19, PCMT1, PSEN1, SEMA3C, NOTCH4, RYK, PRSS8, SKI, SLC2A1, SLC3A2, PDZK1, NUAK1, RPS6KB1, PYGO2, PARP6, PKHD1, PIWIL2, SATB2, RTRAF, PRKCB, PDPK1, RPS6KA3, PLCD1, RORA, NFKB1, RPS23, SH3BGRL3, P2RY2, NUDT1, S100A9, RIPK4, ROBO1, RRBP1, NRAS, PPP1R12B, PCDHB3, PIM2, P4HA3, RAB22A, RAB3D, PPP6R3, PPBP, NOX1, PRKAA1, SEMA4C, RRM1, SLC29A1, PPM1F, RALA, SF3B2, SHC1, PTPRM, POLI, PTGDS, PSMC3, RING1, SCD, PCNP, PDZD9, SALL4, RPS6, NGF, PLS3, SDC2, NUBPL, OAT, RPL3, OTX1, SARNP, PHB1, SIX3, SFRP1, NTRK2, NFE2L3, RPN1, RBM25, PPP2R1A, OTUD4, P2RX7, PAQR4, SERPINI1, PTPN6, NNMT, NFIB, PSTPIP1, SETD1A, PRDM1, PLOD2, PIAS4, RPTOR, PCDH20, PRMT1, RIF1, NLK, RBM17, RIOX2, SI, PGRMC1, PLAUR, RRM2B, NPM1, RPS6KA1, SIX1, PHACTR1, PSMD2, PSME3, PAQR3, NRP2, RARS2, RPL18, SLC16A10, RAPGEF1, RBFOX2, SIAH2, SERPINE1, PHLPP2, ONECUT2, RHBDD1, POMC, NRARP, SLC30A8, SCX, NVL, PRL, PATZ1, NFE2L2, RPS13, SLPI, RFLNB, RAC3, NFATC1, NR2F2, SERPINA4, PPP1R8, PIP5K1B, PARD6B, REEP3, RBM14, PBK, NUCB1, PCDH17, PTS, PAX2, RUFY3, PPP1R7, SH3PXD2A, RB1, RILP, SLC25A1, SETD2, SGK1, RAB9A, PTEN, PECAM1, NTSR1, PAX5, RAB23, PTP4A3, NOC2L, RND1, SLC25A33, RPS8, PNPLA3, PURB, PFKFB3, PITPNM3, NKX2-1, OGN, RPL7, S1PR3, NMI, SLC12A2, RPL5, NFATC3, RASSF10, RARA, PLD1, RPP30, SIX2, S100A8, SERPINH1, RALBP1, RBM38, RNF128, SENP1, OBI1, OLIG1, PRKACA, POU5F1, RCCD1, NUCB2, PLXDC1, PLEKHM3, SGK3, NOC4L, RPS24, PSMD6, RAD23A, OLIG2, SHC3, RPLP1, PFN1, PALM3, PTK7, SDC4, RAB8A, SLC25A6, RASAL1, PFKP, SESN2, SGMS2, PKNOX1, ODC1, QSOX2, SFR1, SCRT2, RTCA, RAB2A, SFMBT1, PRDX6, OPRM1, NUDT5, SCARB2, RARS1, NONO, NSDHL, PSMD1, OLR1, PABPC1, SHROOM2, NQO1, PHGDH, SCRIB, PRDX5, NOP14, SCEL, SENP2, SIK2, PRMT9, RETN, RBFOX3, RUNX1, SHH, NLRP3, NHERF2, NT5DC2, SCNN1A, P2RY11, SLC22A1, PBRM1, RAB25, OSMR, PARP1, PHLDA2, RAB27A

Column: DataSheet1.xlsx-supplementary_table_2-Unnamed_4
Caption: Click here for additional data file
Genes (740): UCP1, YWHAZ, TUT1, STK33, SOWAHB, ST8SIA1, SPTBN1, USP22, VDAC2, WNT6, STK11IP, SMAD6, SPATA18, SQSTM1, SORBS2, STK3, VPS13B, ZER1, TCF15, ZBTB7A, USP32, SPINK7, TOP3A, TLN1, TACC3, TMEM52B, STK38, SYDE1, SOSTDC1, TSPAN2, TNFSF14, ZFP91, TSPAN1, VPS37B, ZMYND8, TUNAR, TJP2, TMPRSS11A, SRPK1, SYNE2, TCF7, VASH1, STON2, SYNE1, SPARCL1, SOD3, TLK1, TWIST1, TRO, TEAD4, TNNI2, VCL, ZFX, TAFAZZIN, SRSF5, TXNDC9, UCN, SYNPO, WNT3, TRAF7, USF1, TNFRSF12A, TRIM37, TRPC1, THBS2, UBE2C, ST6GAL1, TNFAIP2, UBA52, TFPI2, SPRY2, TBX3, STAMBPL1, ZNF382, SPSB1, WDFY2, SOX18, SOS2, SSRP1, TMSB4X, WASF2, TBX4, VCPIP1, TYMP, TRPM7, VRK1, SUPT20H, TCIRG1, SOX5, SOX3, UBE2J2, UBL7, SNRPD2, WWP1, TTC3, VANGL1, THBS4, TRIM65, TGM4, SNAI1, TBX1, SNX1, SPINT2, SRSF1, STK4, YDJC, TRPV6, STK32A, TERF1, UTRN, SULF1, SMARCE1, TMEM106A, SMC4, TFCP2L1, VAV2, WEE1, TNFRSF6B, VDAC3, SPRR2A, ZNF746, SOX12, TRIM44, TGFBR3, STOX1, TNXB, SYCP1, TNPO1, TYR, STYK1, TIMD4, TRPV4, UBQLN1, TRIM14, ZNF574, TRPM8, SOCS1, WNT5B, SMARCD3, SYP, TRIM5, USP36, SNRPB, UBE2O, VWF, THRAP3, TSLP, SPAAR, TSKU, XBP1, STAT4, ST3GAL5, YWHAH, TBX22, TAFA5, SRPK2, ZNF750, TRIM55, TMEM200A, TRIM56, THY1, SRGAP1, SUB1, TP73, TRMT10C, UVRAG, TNFRSF10C, TERT, USP25, SMAD4, TERF2IP, WIF1, WNT1, ULK2, TWIST2, UBE2S, TUBB3, SPHK1, SRF, VBP1, SOX4, TIPE2, SMURF2, UBR7, ZNF667, VDR, SOX17, TRIM16, ZNF407, SNIP1, SOX9, TNNT1, VEGFA, TJP1, SPINK6, USP21, THBS1, SULF2, YWHAQ, TMEM263, TNFSF15, TPX2, TCL1B, SYNE3, TUFT1, STT3A, TMOD3, STK16, SNX27, TGM3, TLE1, ZBTB2, WNT7B, SRSF6, SOS1, TNFSF13B, ZNFX1, TPT1, TIAM1, USP29, TPO, TBX18, ZFYVE9, TNFAIP3, TBXT, TES, UCN2, TGFB3, SMYD3, VAPB, TCP1, TSPAN8, TLR3, TCF7L2, USP54, VEGFB, TGFBRAP1, UBAP2L, SYNM, SPAG9, ST14, STUB1, USP44, ZYX, USP39, TRPV1, XRCC5, SPANXB1, TXNDC5, SPDEF, TP53BP1, SRGN, XPOT, SPINK2, WNT3A, TFF1, UBE2N, SREBF1, WFDC2, TFF3, SPINK1, TFF2, TRIM2, TGM2, SPIDR, SULT1A3, SPN, USP33, WDR1, STMN1, UIMC1, WTIP, ZNF326, USP3, SNRPD1, SPSB3, TNKS, TP63, USP20, TBC1D31, TAGLN2, ZBTB16, SPZ1, TMPRSS2, TIA1, UBE2T, SRPX2, STIM1, SRCIN1, SMC2, SUZ12, UHRF2, TET1, SPARC, UBC, ZNRF3, TAS1R3, TUBB6, TRPM4, TIPE1, WDR26, TLR2, STAT5B, YWHAE, WDR5, TNS4, TPM4, TXN, USP37, ZCCHC10, STK26, SMAD2, SP7, VDAC1, STYX, UBE2E3, SREBF2, TGFA, ZIC4, TFDP3, VASP, TPTE2, YIPF1, WNT10B, SRXN1, STAT1, XRCC4, TPBG, TRIM29, TAOK1, STK36, TNFSF11, TRIM59, UFM1, VIL1, SYT13, ZNF350, UNC119, ZNF143, USP17L2, VSIG4, TLR5, ZKSCAN4, SYPL1, TDRD15, USP26, TBK1, TRAF6, TMEM45A, TRAF5, TECR, WDR77, TTK, WASF3, UBE2V1, TTC5, TG, TOPAZ1, UBE2E1, SORBS1, XPC, UBR5, TIMP1, WARS1, SMAD5, VCP, VGF, SRC, ZBTB38, TMPRSS4, XRCC1, VIM, TIMP3, USP7, USP34, USF3, SOX1, WNT10A, TFCP2, TRIP10, USP10, TIMP4, THEM4, WNT7A, TGFBI, TRIM27, USP43, TBX20, TMA7, SMURF1, TRA2A, SMO, TSG101, SSB, USP48, YY1, TRIM63, SP3, USP5, XIAP, TMEM63C, SNAI2, SRP72, TAB3, VASN, TMBIM6, TRAPPC9, TNFRSF11A, SPTAN1, SPRR1A, SOCS2, TNFSF12, SPRY1, SST, ZNF391, TYMS, ZFPM2, TIGAR, TEAD3, SQLE, YBX1, TUFM, TF, TNKS2, TRPC6, SPOP, SOHLH2, TCF4, USP27X, TAF7, TNP1, TUBB4A, TRIM33, SMAD7, UPF1, SOX7, STK17A, TNFRSF11B, SPAG5, VTCN1, ULBP1, URI1, TP53BP2, TRIM26, ZFHX3, TRIP4, TESC, ZC3H15, UGDH, TNP2, UBE2M, TNFRSF1A, TUBG1, TM4SF5, TK1, TGFB1I1, SP100, TRIM28, SPRED2, TPD52, USP9X, TUG1, ZNF703, SOX2, TSGA10, TLK2, TJP3, XPO5, SUFU, TRIM50, SYK, YTHDF2, SSBP1, TCN2, WNT11, ZFPL1, UQCRC2, WT1, SMG1, TOR2A, SMARCA2, SMAD1, TGFBR1, TNFAIP6, TRAF4, SOX8, TMC4, VGLL4, TRIM66, TRIP13, TMEM135, UPP1, SNRNP70, ZNF217, SPEN, STAT5A, STEAP1, USP18, TBX5, SPG7, VPS4A, TSC1, TRPS1, SNRPA1, WNT5A, TINCR, SOX13, SRI, ZRANB2, SOCS5, SNX6, WWC1, USP6NL, ZFP42, TMEM238L, UBE2K, SPTLC1, SPRY4, SNW1, SMAD3, TRIM24, U2SURP, TEAD2, USP42, YWHAG, TUBA4A, USP53, TFAP4, SPON2, TXNIP, TP53INP1, SUN2, TUBA1B, TBX2, YBX3, UBE2L3, TNC, USP51, TRAF2, STARD13, STIM2, TSC2, TH, UBA6, TOX3, SNRPB2, SPOCK1, SYNCRIP, YBX2, SOX10, TUBB2A, TSPAN32, TOP2A, STC1, SOD1, STRAP, TENM1, TNS1, VCAM1, TUBB, TMEM158, YAP1, VCAN, TNFRSF25, TYRO3, STC2, TUBB4B, TXN2, TIMP2, STAT3, TOLLIP, SYMPK, TMOD1, TRIM58, TRIP12, WWP2, SPIN1, TEX10, ZIC1, USP2, ST3GAL1, VTN, TNK2, SOX11, TM4SF1, VHL, SYF2, TMPRSS3, TGFBR2, TNF, SUMO1, USP11, SMARCC1, SMC1A, TRIM32, SYVN1, SOX6, THBD, U2AF2, TCF24, VOPP1, SPTA1, TRIM21, STX2, UBE2R2, TMEFF2, TRIM11, WDR6, TOP1MT, UBE2D3, STK11, SSX2, ZEB2, SPINK13, TAB2, WWTR1, WWOX, TGIF1, TRIM62, TACSTD2, TP53I11, TP53, SRSF3, TNFSF10, YES1, TUBA1A, USP47, SNED1, UBE2I, TRAIP, SNAI3, TEAD1, SMYD2, SOCS3, VEGFC, WDHD1, SUV39H1, USP13, TRPV5, XRN2, TET2, XCL1, UBA1, SMARCA4, ZRANB1, SULT2B1, VASH2, TCF12, TNFRSF19, TLE3, YOD1, TBL1XR1, UHRF1, SRA1, TLR4, UBP1, WNT4, SPANXA1, UBE4A, UBD, U2AF1, TPM3, TRIM47, UBE3C, STK39, CRIPTO, YPEL3, TIMELESS, SYT1, SPO11, SSH1, TIAM2, STK38L, TRIB3, VWCE, UCHL1, SP1, SND1, TPM1, USP15, TRIM25, ZEB1, XRCC6, SRSF2, STAT2, SQOR, THOC3, USP19, ST7L, UCHL3, ZNF318, WIPF1, ZNRF2, ZNF281, TRAP1, TWNK, XPO1, SPINDOC, UBE2D1, TFAP2A, TCF3, ZBTB33, YY2, TRPM2, UBA2, XCR1, WNT2B, TPM2, TGFB1, XPNPEP2, SOD2, XRCC2, SPP1, XPR1, SSBP2, TWF1, STAT6, USP4, TTYH2, TUSC3, TRAF3, SMARCB1, YARS1, TCF21, ZFP36, TLR9, VEPH1, TMEM126A, TFAP2C, TAGLN, TET3, TGFB2, STIP1, SMARCAL1, TRPC5, WWC2, TAOK3, VAV1, WNT2, TAB1

Column: DataSheet1.xlsx-supplementary_table_3-Unnamed_1
Caption: Click here for additional data file
Genes (57): ACTA1, CHRM3, ACACA, EIF6, APP, ALOX5, CHRNA2, BIRC5, CHRM2, BACE1, CA2, ECE1, CDH1, CASP9, ADRA1A, EGFR, ACTA2, CTRB1, APOB, ABCC2, CCND1, CYP1A1, AHSA1, AKR1C3, DIO1, DPP4, CHRM4, CHRM1, CHEK1, CTNNB1, CASP7, ACHE, CCNB1, ABAT, CHRNA7, ABCC1, AKR1B1, CYP1B1, CAV1, CRP, CALCR, CASP8, CHRM5, CTSD, BCL2, ELK1, CASP3, COL3A1, CYP3A4, DUOX2, AKR1C1, AR, CHEK2, AHR, DCAF5, DRD2, ADRA2C

Column: DataSheet1.xlsx-supplementary_table_3-Unnamed_4
Caption: Click here for additional data file
Genes (57): PPARG, ESR2, GSTM2, OLR1, PLAU, LDLR, IL6, MCL1, IGF2, ICAM1, PCNA, F7, MAPK8, GSK3B, MTOR, MGAM, MAPK10, NFE2L2, NOS3, FOS, FASN, HK2, PARP1, NUF2, ERBB3, NPEPPS, HSPB1, GABRG3, NCOA1, NR3C2, GSTM1, ERBB2, GABRE, IRF1, IKBKB, NCOA2, NR1I3, MYC, F10, PRKCA, HIF1A, NQO1, NR3C1, IGFBP3, PRKCE, KLF7, PON1, MDM2, MTTP, ESR1, NFKBIA, GRIA2, PGR, F2, HSP90AA1, HSF1, PRKACA

Column: DataSheet1.xlsx-supplementary_table_3-Unnamed_7
Caption: Click here for additional data file
Genes (23): TGFB1, PRSS1, WNT3A, RASSF1, TP63, PTPN1, RB1, SREBF1, SELE, SAA2, TYR, TGFBR2, SLC2A4, RUNX1T1, TGFBR1, RXRG, PSMD3, RELA, VCAM1, RAF1, RUNX2, RASA1, PTGS1
